Paper: PMC12089463
Gene lists read by software from the paper's tables and supplementary files (Rummagene). Names were converted to human gene symbols, whatever the organism studied; row order is not kept.

Column: 41467_2025_59813_MOESM1_ESM.pdf-15-Unnamed_0
Genes (14): TMSB10, MT-CO2, CD52, RPS28, MT-ATP6, MT-CO3, RPL41, TMSB4X, RPS29, EEF2, RPS18, RPS19, B2M, RPS27
